Paper: PMC9013323 (part 1 of 3)
Gene lists read by software from the paper's tables and supplementary files (Rummagene). Names were converted to human gene symbols, whatever the organism studied; row order is not kept.

Column: 13577_2022_685_MOESM8_ESM.docx-0-UBE2Q1
Caption: Supplementary file8 (DOCX 17 KB)
Genes (76): SCYL3, ESYT1, ARL1, PDK4, YBX3, LZTS2, IGFBP3, ARID1A, M6PR, NRP1, CPEB2, P4HA2, FAM107B, TRIM2, ATP1B1, AP3B1, CUL4A, COL15A1, GNPNAT1, COLEC12, FAM13C, CCDC6, FREM2, PCDH10, SCRIB, NID2, SENP1, SHC1, SOCS5, PDCD6IP, NXPE3, ATP8B2, CCAR2, KLF5, RBFOX2, FOXP1, KCNJ2, LDLRAP1, TAF4B, BCL6, PRUNE1, TLNRD1, TENT5C, NEDD4, SLC50A1, ARMCX2, CCNG1, MRTFB, LURAP1L, RNF150, SNX7, TRPM7, FBXL3, BICC1, PARG, LSM14A, RAB8A, MAN1A2, HOXA11, IPO4, SFXN2, SIRT1, ONECUT1, TNC, MAP3K3, FAF2, ID4, SMARCD2, RNF128, CPEB3, UBE3C, DBNL, NCOR2, RBMS3, FBN2, SACS

Column: 13577_2022_685_MOESM7_ESM.docx-0-miRmap
Caption: Supplementary file7 (DOCX 90 KB)
Genes (56): BTF3L4, ATP8B2, PPCS, MYCBP, SRSF10, KLHL21, CLCN6, CAPZA1, ANKRD13A, NIPAL3, C1orf198, MAN1A2, LRRC8C, SCP2, WASF2, UHMK1, NTNG1, TOMM20, MTF2, ADAR, FRRS1, MAB21L3, PHF13, LMNA, TENT5C, PTPN14, ACOT7, IL6R, TADA1, CLCC1, PYGO2, KYAT3, LDLRAP1, SCYL3, NUP133, CHML, NID1, VANGL1, ARNT, TINAGL1, DSTYK, PDIK1L, SLC30A1, UBE2Q1, OTUD3, EMC1, LYST, SLC50A1, ARID1A, LUZP1, ATP1B1, NBPF3, SNX7, PRUNE1, HIPK1, SHC1

Column: 13577_2022_685_MOESM7_ESM.docx-0-microT
Caption: Supplementary file7 (DOCX 90 KB)
Genes (56): GPBP1L1, DOCK7, PIK3R3, NIPAL3, PHF13, SCYL3, OTUD7B, VAV3, EDEM3, UBE2Q1, WASF2, PIGM, ICMT, ALPL, DENND2C, KYAT3, KIF14, SLC30A1, CERS2, SLC19A2, FRRS1, CC2D1B, ST7L, BMP8B, DNAJC8, ASH1L, SZRD1, PABPC4, OTUD3, STX6, STMN1, MKNK1, MYCBP, ARNT, NID1, KIAA2013, DEPDC1, LDLRAP1, RC3H1, SRSF10, PTPN14, SASS6, CEP104, USP24, VAMP3, SSX2IP, SHC1, GCLM, SLC9A1, ABL2, TOMM20, SLC25A24, JAK1, NOTCH2, VPS13D, UBE4B

Column: 13577_2022_685_MOESM7_ESM.docx-0-miRanda
Caption: Supplementary file7 (DOCX 90 KB)
Genes (56): ALG6, UBE2Q1, SLC25A24, ARID1A, NUP133, ICMT, TADA1, ST7L, PIGM, ALPL, STMN1, TRAPPC3, GPBP1L1, PIK3R3, AHDC1, ACOT7, CERS2, TYW3, IFFO2, SNIP1, SLC9A1, OTUD7B, JUN, SRRM1, SHC1, SCP2, SASS6, GALE, C1orf198, RSRP1, YRDC, SLC19A2, PTGS2, CDCA8, SCYL3, PIGK, VAMP3, PDIK1L, NBPF3, ELK4, NOTCH2, KIF1B, LDLRAP1, DNAJC16, PARP1, SLC44A5, CREG1, MED8, JTB, PPP1R8, EPB41, TINAGL1, MUL1, GCLM, MMACHC, ZC3H12A

Column: 13577_2022_685_MOESM7_ESM.docx-0-PicTar
Caption: Supplementary file7 (DOCX 90 KB)
Genes (57): PARG, IFFO2, CAPZA1, LDLRAP1, SCYL3, NRP1, ARID1A, MYCBP, FBXO28, VANGL1, SHC1, SNX7, ACOT7, SLC19A2, SLC50A1, DR1, TM9SF3, UBE2Q1, KIAA1217, FAM107B, ZNF362, CCDC6, AK4, GPBP1L1, NTNG1, DBT, AHDC1, PHF13, ATP1B1, CELSR2, ICMT, ABL2, LMNA, NFIA, EFNA1, GPAM, ZBTB41, DNAJC8, SGMS1, PIK3R3, CDC73, RNF11, TENT5C, BTG2, ATP8B2, VAMP3, NOTCH2, SLC25A24, FAM13C, SH3GLB1, CPEB3, RC3H1, STMN1, ABI1, SNIP1, PRUNE1, MAN1A2

Column: 13577_2022_685_MOESM7_ESM.docx-0-TargetScan
Caption: Supplementary file7 (DOCX 90 KB)
Genes (57): EFNA1, ALPL, SH3GLB1, DR1, PNRC2, TENT5C, ACOT7, VAMP3, ZBTB37, STMN1, CERS2, NTNG1, PRUNE1, ICMT, NFIA, CDC73, SASS6, LDLRAP1, ZBTB7B, AK4, NOTCH2, AHDC1, VANGL1, SERBP1, SRSF10, ZNF362, CLIC4, SHC1, POU2F1, SLC19A2, GCLM, CAP1, CAPZA1, SLC25A24, GPBP1L1, UBE2Q1, ATP1B1, IFFO2, ABL2, RNF11, OTUD7B, RC3H1, MYCBP, PHF13, ZBTB41, SLC9A1, KIRREL1, ATP8B2, SNIP1, SLC50A1, PTPN14, SNX7, MAN1A2, PIK3R3, ZC3H12A, SCYL3, ARID1A

Column: 13577_2022_685_MOESM7_ESM.docx-0-PITA
Caption: Supplementary file7 (DOCX 90 KB)
Genes (57): H2BC18, TRAPPC3, AHDC1, SLC25A24, DNAJC8, PIK3R3, KLHL21, MUL1, ST7L, MTF1, WDR47, GNG12, TGFBR3, GCLM, SFPQ, SLC6A9, SERBP1, MKNK1, CLCC1, GBP3, DBT, SYF2, KYAT3, SSBP3, RHOC, AIRIM, PHC2, DHCR24, PRKAB2, SLC9A1, RCC2, EFCAB14, GALE, MED8, ENSA, ARNT, RSRP1, NOTCH2, OTUD7B, IGSF3, STMN1, JUN, PAFAH2, MYCBP, LUZP1, ELOVL1, HP1BP3, POMGNT1, ZNF436, GPBP1L1, ICMT, H2BC21, EMC1, ACOT7, F3, EPHA2, SNIP1

Column: 13577_2022_685_MOESM7_ESM.docx-1-HMCN1
Caption: Supplementary file7 (DOCX 90 KB)
Genes (56): KDM5A, LIPA, ATP5MG, SAMD8, LDHA, C11orf58, ARHGEF1, HPS5, LGALS8, PARG, CNIH4, MKX, MRE11, UVRAG, FAM107B, TEAD1, CCDC6, YBX3, SFXN2, YAP1, SNX19, USP6NL, SIRT1, RHOBTB1, ATF3, RCOR3, TRIM44, M6PR, JCAD, TIMM23, ATP2B4, CD46, NSUN6, LZTS2, ENTPD1, PTER, MTMR2, NAV1, NXF1, CELF2, BICC1, PIK3C2A, TFAM, NRP1, FAM13C, CD44, CPEB3, MDM4, PLEKHA1, BACE1, GOT1, FZD8, ALKBH8, SGPL1, LDLRAD3, ACADSB

Column: 13577_2022_685_MOESM7_ESM.docx-1-ARID1A
Caption: Supplementary file7 (DOCX 90 KB)
Genes (54): ZNF362, POU2F1, ABI1, RPRD2, ATF3, RNF11, SOAT1, LEPR, ZFP69B, MTF2, ATP1B1, LRRC8D, PATJ, CAPZA1, PTGFRN, MAB21L3, ZC3H12A, MAN1A2, HMCN1, MACF1, TSNAX, LGALS8, TINAGL1, SLC50A1, MTR, CEP350, MAPKAPK2, BLZF1, CNIH4, CHRM3, MKX, SLC71A1, TENT5C, RPS6KC1, TYW3, FAM107B, SNX7, EFNA1, ADGRL2, PRUNE1, DR1, GGPS1, CDC73, S100PBP, FZD8, ATP8B2, TRDMT1, VANGL1, PARG, HIPK1, PPCS, NRP1, LMNA, CD46

Column: 13577_2022_685_MOESM7_ESM.docx-1-PRKACB
Caption: Supplementary file7 (DOCX 90 KB)
Genes (56): TRDMT1, CNST, MICU1, MKX, CUTC, NTNG1, DR1, CD55, LGALS8, MAP3K8, SPRTN, NSUN6, MLLT10, RUMY1, MAB21L3, BICC1, SIRT1, ATP1B1, SOAT1, PRUNE1, HMCN1, CCDC6, RPS6KC1, RUMY2, TSNAX, ATP8B2, FAM107B, PPP3CB, SLC50A1, ACTA2, ZNF33B, MCMBP, LYPLAL1, TIAL1, SNX7, NENF, CXCL12, POU2F1, MACROH2A2, IKZF5, CCDC186, NRP1, FAM13C, CDC73, PAPSS2, TENT5C, ABI1, GPAM, PARG, LGI1, IDE, KIAA1217, CPEB3, MAN1A2, TIMM23, CCNJ

Column: 13577_2022_685_MOESM7_ESM.docx-1-BICC1
Caption: Supplementary file7 (DOCX 90 KB)
Genes (56): SHANK2, KDM2A, ATF1, FRY, STK38L, ACVR1B, SH2B3, LACC1, KIF21A, SENP1, PTPRJ, RAP1B, SACS, BTBD10, IKZF4, ANKRD52, YBX3, AMBRA1, ZDHHC5, RAB5B, DYRK2, NCOR2, SFXN2, DUSP6, TMEM109, RASSF10, FBXL3, PIK3C2A, ZC3H10, HCFC2, ELF1, CELF1, RASSF3, HMGA2, ESYT1, M6PR, SPART, KLF12, FLT1, DOCK9, ZIC5, ETS1, LDLRAD3, ASIC1, YAP1, ARCN1, SIRT1, CCNT1, ARHGEF1, ZDHHC20, CTDSP2, RPS6KA4, ARL1, LZTS2, PHF21A, FREM2

Column: 13577_2022_685_MOESM7_ESM.docx-1-BTG2
Caption: Supplementary file7 (DOCX 90 KB)
Genes (57): PIK3C2A, YAP1, CD55, PDE3B, CNIH4, ETS1, SIRT1, ARCN1, ARHGEF17, BICC1, SENP1, AMBRA1, ABI1, SFXN2, LZTS2, PPTC7, TWNK, PARG, BTBD10, TNKS2, ANKRD52, MCMBP, DUSP8, CCNT1, TMEM109, CCNJ, YBX3, CCDC6, ZDHHC5, LDLRAD3, TM9SF3, TMTC1, IKZF5, M6PR, KDM2A, SGMS1, RPS6KA4, NRP1, FBXO28, PLBD1, SBNO1, SAMD8, FAM13C, CPEB3, TIMM23, GPAM, MTMR2, PTPRJ, B4GALNT1, FAM107B, ARL1, PHF21A, KIAA1217, KIF21A, LIN7A, CTDSP2, ALG9

Column: 13577_2022_685_MOESM7_ESM.docx-1-CERS2
Caption: Supplementary file7 (DOCX 90 KB)
Genes (57): OTUD3, ABCB10, SHC1, ABL2, YOD1, SH3BGRL3, PNRC2, LBR, PTGS2, LPGAT1, VAMP3, CREG1, PHF13, RC3H1, RAB29, B3GALT6, JTB, CLCN6, GLUL, CSRP1, CLIC4, PDIK1L, LYST, PYGO2, UBE2Q1, ASH1L, CHML, SLC19A2, S100A16, ALPL, NUP133, S100A10, NECAP2, LTAP1, SELENON, PARP1, LDLRAP1, KHDC4, NID1, ELK4, TRIM11, AKT3, MFN2, TOMM20, ZBTB41, NBPF3, TADA1, ADAR, DCAF8, SCYL3, C1orf198, PPP1R15B, SSR2, PIK3C2B, EDEM3, DSTYK, NIPAL3

Column: 13577_2022_685_MOESM7_ESM.docx-2-PLBD1
Caption: Supplementary file7 (DOCX 90 KB)
Genes (57): MRPL42, GNPNAT1, PARPBP, GATC, UNC119B, TMED8, IPO8, FREM2, ESYT1, NUAK1, DNAJC15, TMT1A, EPSTI1, NCOR2, NID2, IKZF4, LAMP1, VCPKMT, MDM2, CBX5, NUDT4, IPO4, FBXW8, FOXO1, SPTLC2, KLF5, TBC1D4, KCNH5, SHISA2, ZBTB39, AMIGO2, OAS1, HMGA2, EP400, COG3, SACS, STARD13, SUDS3, NEK9, CCNT1, DENR, NIN, PPP1CC, DOCK9, SENP1, DUSP6, GIT2, ATF1, ARL1, ANO6, LCP1, FBXL3, NUMB, KITLG, NAP1L1, CUL4A, SRGAP1

Column: 13577_2022_685_MOESM7_ESM.docx-2-TIMM23
Caption: Supplementary file7 (DOCX 90 KB)
Genes (56): ETS1, SFXN2, SEC23IP, ABLIM1, VCL, SHTN1, BTBD10, TRIM44, LZTS2, JMJD1C, IKZF5, TWNK, RHOBTB1, ACADSB, SIRT1, MAP3K11, STAMBPL1, KIAA1217, NCAPD3, SHANK2, ZNF33A, CACNB2, ALKBH8, ANK3, CKAP5, PLEKHA1, NHLRC2, MICU1, PFKFB3, KAT6B, TRIM66, CPEB3, KCNC1, CCDC6, ZDHHC5, HPS5, MCMBP, TRUB1, AMBRA1, LDLRAD3, LCOR, C11orf58, AHNAK, HSPA8, HIPK3, SGMS1, MTMR2, PTER, FAM76B, SAMD8, REEP3, FAM13C, CHST15, CCDC186, PHF21A, BICC1

Column: 13577_2022_685_MOESM7_ESM.docx-2-TWNK
Caption: Supplementary file7 (DOCX 90 KB)
Genes (56): SH2B3, VEZT, TBCEL, ATP5MG, TMTC3, HMGA2, ESYT1, LZTS2, PIK3C2A, DYRK2, PPRC1, TMPO, HCFC2, SPRING1, BTBD10, ARL1, KRT18, HPS5, SENP1, PDE3B, BKGD, M6PR, PLBD1, PARPBP, SINHCAF, SACS, NLRX1, SFXN2, SLC35F2, STK38L, ALKBH8, RPS6KA4, WDR11, MRPL48, ATF1, RAP1B, NCOR2, METTL15, ARHGEF1, SUDS3, OAS3, IKZF4, YBX3, PPP1CC, CTR9, CTSC, EHD1, TMEM109, VTI1A, TMEM138, ZNF511, KIF21A, MTMR2, ZC3H10, LRIG3, POLE

Column: 13577_2022_685_MOESM7_ESM.docx-2-KLF5
Caption: Supplementary file7 (DOCX 90 KB)
Genes (56): PAK6, TRPM7, ZNF280D, ATG14, NAGPA, CUL4A, ARID3B, ADPGK, UNKL, UBR1, IPO4, BTBD7, KCNH5, ADCY9, EGLN3, PCNX1, SPTSSA, DNAJA4, CHSY1, SEMA6D, RORA, SIN3A, PSEN1, ONECUT1, NEK9, HMG20A, ANXA2, TLNRD1, AJUBA, ZSCAN2, SNAP23, FBXO33, PPIP5K1, GNPNAT1, EHD4, FURIN, PPM1A, ARF6, SIX4, NID2, FBN1, DNAJC3, RCOR1, NEDD4, RNF111, DYNC1LI2, FBXL16, FOXN3, ATP11A, COL4A2, LAMP1, GSKIP, RAP2A, ADAM10, FRMD6, FOXG1

Column: 13577_2022_685_MOESM7_ESM.docx-2-NCOR2
Caption: Supplementary file7 (DOCX 90 KB)
Genes (57): HMGA2, NUP58, SUDS3, DYRK2, ATF1, KLF12, HCFC2, SACS, PSEN1, SIX4, TC2N, FREM2, GNPNAT1, ZC3H10, PNN, DNAJC3, IPO4, HSP90AA1, ACVR1B, SPTSSA, CUL4A, EGLN3, BTBD7, DICER1, FRMD6, PPM1A, FOXG1, ATG14, ATP11A, ZDHHC20, ARF6, FRY, KLF5, ESYT1, ZIC5, RAP2A, AJUBA, DOCK9, ASIC1, IKZF4, COL4A2, RASSF3, COG3, FOXN3, SPART, FBXL3, NID2, RAB5B, STK38L, COPZ1, KCNH5, FBXO33, SLC7A1, LAMP1, SH2B3, HECTD1, RAP1B

Column: 13577_2022_685_MOESM7_ESM.docx-2-ARID1A
Caption: Supplementary file7 (DOCX 90 KB)
Genes (56): SFN, LMNA, VANGL1, CMPK1, ZC3H12A, ALG6, IL6R, SCP2, NAV1, RGL1, C1orf21, PTGFRN, TXNIP, CAPZA1, PRUNE1, SLC50A1, BTF3L4, TENT5C, SH3GLB1, SETDB1, RNF11, SZT2, ATP1B1, PRRC2C, FNBP1L, ZBTB7B, LAMC1, PKN2, EFNA1, RUMY2, SNX7, AK4, TINAGL1, PCSK9, NSUN4, DR1, KPNA6, MMACHC, HMCN1, MAN1A2, CELSR2, ATP8B2, HIPK1, CGN, PHACTR4, PLPPR4, NHSL3, CDC73, TXLNA, ZNF362, NTNG1, S1PR1, XPR1, ZMPSTE24, MAB21L3, CAP1

Column: 13577_2022_685_MOESM7_ESM.docx-3-TC2N
Caption: Supplementary file7 (DOCX 90 KB)
Genes (53): CHD2, ZNF286A, SNTB2, FBN1, FRMD6, CNOT1, JPT2, UBE3A, PHAF1, ZCCHC14, CYB561, FURIN, UBR1, SPAG9, SHMT1, EEF2K, RORA, IQCK, TLNRD1, ONECUT1, HELZ, ZNF280D, SMARCD2, ANKRD40, SPECC1, COX11, SMARCE1, PRKCB, NIP7, ZFHX3, PRTG, SEPHS2, MRTFB, NEDD4, SIN3A, CMTR2, MPP3, RNASE4, TRIM25, CHP1, METTL9, RETREG3, WWP2, OTUB2, RAB27A, ATXN3, TNS4, SNAP23, UTP6, PIGS, TRPM7, ITPRIPL2, TMOD3

Column: 13577_2022_685_MOESM7_ESM.docx-3-FAM111B
Caption: Supplementary file7 (DOCX 90 KB)
Genes (56): AMOTL1, TUBA1C, M6PR, ARL1, ZBTB39, NAP1L1, DIXDC1, SIK2, PPP6R3, RSRC2, KMT2A, DCP1B, FDX1, KRR1, TMT1A, SINHCAF, KDM5A, CBX5, TUBA1A, ENDOD1, DLAT, LIN7A, ATM, NCOR2, DUSP6, LRIG3, CTDSP2, REXO2, KLHL42, GIT2, SSH1, AEBP2, TMTC1, TMEM109, CACNB3, ARHGEF17, SENP1, OSBPL8, ARCN1, CAPRIN2, KANSL2, PPFIBP1, STAT6, YBX3, MPHOSPH9, STK38L, LLPH, TUBA1B, POLE, VDR, CCNT1, ANKRD52, PPTC7, CLIP1, SBNO1, KITLG

Column: 13577_2022_685_MOESM7_ESM.docx-3-SLC46A3
Caption: Supplementary file7 (DOCX 90 KB)
Genes (55): GCH1, DOCK9, OIP5, SPART, RNASE4, CUL4A, LACC1, GSKIP, RCBTB1, UBE3A, TRPM7, COL4A2, ONECUT1, LAMP1, LRCH1, G2E3, ZIC5, FBXL3, EHD4, ADAM10, ATG14, TC2N, PLEK2, COG3, MBNL2, RIOX1, IPO4, DORIP1, DNAJC3, ARF6, NEDD4, DICER1, ZC3H14, FREM2, NIN, NID2, SLC39A9, COL4A1, RFC3, SIX4, KLF5, SPTSSA, UBL3, NUMB, OXA1L, MED4, ZNF280D, GTF2F2, FOXG1, FRY, GNPNAT1, FBN1, NEK9, ELF1, SRP14

Column: 13577_2022_685_MOESM7_ESM.docx-3-ZFHX3
Caption: Supplementary file7 (DOCX 90 KB)
Genes (56): KIF1C, UBE2Z, MAP3K3, CARM1, BCL11A, NUTF2, SMARCD2, ZNF615, BRD4, LSM14A, PHAF1, MMP15, ULK2, AXL, BCAT2, UBN1, PTBP1, MAP2K3, UHRF1, PMP22, PLD3, ARK2N, CHD9, SDC1, MAP3K2, ZBTB4, GALNT1, KCNJ2, ZDHHC7, TANC2, POU2F2, DNAJB1, BAZ2B, COLEC12, TAF4B, IGF2BP1, BIN1, ARHGDIA, MYO1C, DYRK1B, SOS1, SPAG9, APPBP2, NCBP3, CBX1, RELCH, SMAD4, RAB8A, FBXL19, ATL2, FAM117A, RAB40B, RAB34, PITPNC1, ANKRD40, MRTFB

Column: 13577_2022_685_MOESM7_ESM.docx-3-GSKIP
Caption: Supplementary file7 (DOCX 90 KB)
Genes (56): DYNC1LI2, PPIP5K1, NUTF2, CMTR2, TRPM7, SIN3A, BUB1B-PAK6, SNAP23, APPBP2, MYO1C, NPLOC4, FAM117A, SPAG9, ULK2, TTBK2, UNKL, DNAJA4, SEMA6D, MINDY2, PAK6, UBFD1, UBN1, ONECUT1, MBTPS1, ZBTB4, FBN1, PAQR5, H3-3B, ADAM10, ZNF280D, RNF111, MPP3, MMP15, ANKRD40, TLNRD1, ADPGK, ANXA2, MRTFB, SHMT1, GJC1, CHSY1, SMARCE1, SMARCD2, ZDHHC7, ADCY9, ARID3B, EHD4, VAT1, LMTK1, NCBP3, RCOR1, NME4, FURIN, JPT2, FBXL19, NEDD4

Column: 13577_2022_685_MOESM7_ESM.docx-3-BTG2
Caption: Supplementary file7 (DOCX 90 KB)
Genes (57): ABI1, GALNT2, USP6NL, CPEB3, RCOR3, ACTR1A, AP3M1, RHOBTB1, CD46, JCAD, CCDC6, SGMS1, ACBD5, MKX, TM9SF3, NRP1, CDK18, RRP15, FAM107B, FAM13C, GLUD1, CAPN2, ACTA2, SLC60A1, PROX1, ZBED6, TRDMT1, EDARADD, FZD8, NSUN6, ATP2B4, COX15, MICU1, MMS19, IDE, KLF6, IBA57, MAPKAPK2, TIMM23, LGALS8, BLNK, CNST, RPS6KC1, GOT1, GPR137B, SPRTN, DNA2, CXCL12, ATF3, DNAJB12, MAP3K21, IL15RA, SLC16A9, ERLIN1, PARG, ZC3H11A, ZNF33B

Column: 13577_2022_685_MOESM7_ESM.docx-4-TMEM199
Caption: Supplementary file7 (DOCX 90 KB)
Genes (54): MEX3C, AXL, LNPK, CCNT2, GTPBP3, MAP3K3, PRKCE, NAPG, COLEC12, STEAP3, CCDC138, MIMS1, MOB1A, MREG, RAPH1, MXD1, NEMP2, SKA1, FZD5, KCNJ2, KAT7, CXCR4, LSM14A, CBX2, TMX3, HDAC4, GNAL, SLC35F5, ATL2, KCTD15, EHD3, RAB8A, PRKD3, ZNF71, SLC66A3, ZNF230, CYTH2, C1D, TANC2, SHFL, TLK1, TMEM87B, TAF4B, SLC25A10, SLC30A6, ZNF585B, TNS1, FOXN2, LYPD6, ONECUT3, GALNT3, SOCS5, BCL11A, ZNF24

Column: 13577_2022_685_MOESM7_ESM.docx-4-ACVR1B
Caption: Supplementary file7 (DOCX 90 KB)
Genes (55): GDF11, TSFM, IPO4, HEATR5A, SPTLC2, GCH1, DYRK2, KLF5, NIN, SOS2, FBXO33, EP400, KCNH5, HECTD1, SYT1, FOXO1, MYCBP2, XPO4, NEDD1, SH2B3, DNAJC15, SPART, FREM2, SUDS3, TMED8, NEK9, RNF6, ATP11A, SPTSSA, ZC3H13, DDHD1, SHISA2, OAS1, CDK8, GNPNAT1, LMO7, ZC3H10, RAP1B, RAB5B, ATG14, ZDHHC20, MBNL2, FBXL3, NID2, CUL4A, ZFHX2, SIX4, DIO2, TBC1D4, SACS, KCTD12, ITM2B, RASSF3, ESYT1, COG3

Column: 13577_2022_685_MOESM7_ESM.docx-4-ANXA2
Caption: Supplementary file7 (DOCX 90 KB)
Genes (56): MYO1C, WWP2, SMARCD2, DNAJA4, SIN3A, CYB561, PDE8A, RNF111, MARF1, IQGAP1, SEC11A, PLSCR3, ASB7, PIGS, TMEM256, FAM117A, LYSMD4, TRIM25, PRMT2IP, ALOXE3, NME4, ZSCAN2, IDH3A, PGAP6, RAD51, DYNC1LI2, ARID3B, TEDC2, MORF4L1, NUTF2, KRABD5, MRTFB, TLNRD1, UBE2O, PMP22, MPP3, IREB2, AP4E1, MAP3K14, VAT1, KNL1, PITPNA, SPAG9, NOB1, RAB40B, CHD9, GDE1, CMTR2, FURIN, SHMT1, PIF1, CBX1, JUP, JPT2, HOXB13, PHAF1

Column: 13577_2022_685_MOESM7_ESM.docx-4-DPP4
Caption: Supplementary file7 (DOCX 90 KB)
Genes (56): TFRC, ATF2, TMEM87B, RNF24, COL18A1, ZNF280B, SRSF6, HIC2, LGALSL, TRA2B, HECW2, ADAMTS5, HSPA13, HM13, TBL1XR1, FOXP1, FYCO1, DYRK1A, RUNX1, GAD1, VGLL4, DDX17, CBX6, THOC5, RMND5A, SLC33A1, SIRAL2, BCL6, SOCS5, UBXN7, OBSL1, SIK1, AMOTL2, C21orf91, CCNT2, SH3BP4, RBMS3, CMTM6, PBRM1, PGAP1, HDAC4, ITGA6, BCL2L11, KLF7, SLC5A3, HYCC2, RBFOX2, AGFG1, DCBLD2, IKZF2, ERG, RYBP, EPAS1, PIK3CB, OSBPL11, CRIM1

Column: 13577_2022_685_MOESM7_ESM.docx-4-ARHGDIA
Caption: Supplementary file7 (DOCX 90 KB)
Genes (57): MAP3K3, RELCH, HIC1, HYCC2, PER2, BCAT2, GALNT1, BCL11A, CRIM1, PXDN, UBE2Z, IKZF2, SYNGR2, DCTN1, SLC5A6, SOS1, DYRK1B, BRD4, EPAS1, CCDC138, CALCOCO2, LGALSL, DOT1L, KCTD2, HECW2, ARK2N, LSM14A, CSNK1G2, ATL2, PTBP1, RMND5A, RAB8A, KIF1C, SDC1, KCNJ2, PGAP1, GTPBP3, PITPNC1, SMPD4, ATF2, ITGB4, TMEM200C, ONECUT3, TAF4B, ZBTB7A, BAZ2B, SOCS5, CARM1, EFEMP1, POU2F2, RAPH1, TNS1, MAP2K3, KLF7, DNAJB1, COLEC12, USP14

Column: 13577_2022_685_MOESM7_ESM.docx-4-SH3PXD2A
Caption: Supplementary file7 (DOCX 90 KB)
Genes (56): CHST3, LIN7C, COL13A1, FANCF, PTER, ZNF33A, IFIT2, BMPR1A, CCNJ, ARL5B, CD59, LZTS2, KIF11, FHIP2A, EBF3, ACADSB, ARID5B, KIAA1217, ABLIM1, PIK3C2A, FAM53B, TFAM, OSBP, SFXN2, TMEM254, PAPSS2, PDCD4, ENTPD1, VTI1A, GPAM, SIRT1, PLEKHA1, MAP3K8, NUP98, HIF1AN, IGF2, SLC5A12, SGPL1, TNKS2, CCDC186, TPP1, ITPRIP, MCMBP, PHF21A, HTRA1, CTBP2, VCL, DUSP8, AMBRA1, BTBD10, HPS5, SCD, BICC1, CREM, SHTN1, CELF2

Column: 13577_2022_685_MOESM7_ESM.docx-5-FMNL2
Caption: Supplementary file7 (DOCX 90 KB)
Genes (57): EIF5A2, NKTR, RBFOX2, PLD1, FOXRED2, LIMD1, TMEM230, RALGAPB, CERS6, TTPAL, TBC1D20, METTL6, PCMTD2, XRN1, TMEM169, SLC4A7, CSRNP3, SLMAP, ARFGEF2, ERG, ISY1, TFRC, MORC3, SRSF6, HLTF, PDCD6IP, ITGA6, FOXP1, NANP, RHBDD1, PPARA, BCL6, NFATC2, BMP2, CNOT9, SUSD5, TMCC1, SLC5A3, TRAPPC1, LTN1, VGLL3, SLC6A6, ZBTB21, CLDN14, SIRAL2, FSTL1, BRWD1, RBMS3, FYCO1, EPM2AIP1, RUNX1, CYYR1, MTCL2, SHQ1, SMARCC1, SNRK, C21orf91

Column: 13577_2022_685_MOESM7_ESM.docx-5-FOXN3
Caption: Supplementary file7 (DOCX 90 KB)
Genes (56): CEP170B, CALML4, EIF5, FRMD6, USP8, ANXA2, MAP1A, FBXL16, NAA30, GPR137C, ZC3H14, ATXN3, ARID3B, UACA, TOGARAM1, SEMA6D, SNAP23, UBR1, CHSY1, MYO5A, SCFD1, EHD4, GSKIP, FOXG1, PPIP5K1, MGA, CCNDBP1, ASB7, UNKL, NEO1, ARID4A, POLG, KLF13, SLTM, PIF1, PRTG, TLNRD1, RORA, ONECUT1, NEDD4, SYNE2, CCDC88C, AQR, INO80, PEAK1, ADAM10, TRPM7, HERC1, AP4E1, RTRAF, RNF111, PPM1A, TTBK2, ADPGK, RCOR1, FBXO22

Column: 13577_2022_685_MOESM7_ESM.docx-5-HIC1
Caption: Supplementary file7 (DOCX 90 KB)
Genes (56): SLFN5, GAREM1, KCTD2, ZNF274, BRD4, ILF3, AXL, MYOCD, UBE2Z, KSR1, KIF1C, ZNF530, SERPINB8, CPD, TSEN54, MRI1, KANK2, SHFL, PRMT1, GTPBP3, MRPL45, NDUFS7, WSB1, BCAT2, SLC2A4, POU2F2, ARK2N, SLC5A6, COLEC12, TAF4B, TMEM143, DYRK1B, ZNF254, ZNF43, ENOSF1, RNF138, MAP3K3, TWSG1, USP14, CNOT3, MAP2K7, UHRF1, MIMS1, DNAJB1, RELCH, LSM14A, ZNF565, KCNJ2, ZNF557, ZNF230, ITGB4, RAB8A, PTBP1, ATL2, PXDN, SUGP2

Column: 13577_2022_685_MOESM7_ESM.docx-5-PDCD6IP
Caption: Supplementary file7 (DOCX 90 KB)
Genes (56): ISL1, PDGFRB, IPO11, PCDH10, MAP3K1, SNX18, ACVR2B, OXSR1, FRYL, VCAN, SEC31A, PCDH7, ZBTB35, FGF18, AFAP1, MACIR, FBXW11, PABPC4L, CREBRF, P4HA2, FNDC3B, KLHL18, SERINC5, PJA2, ELOVL7, TRIM2, SNX25, CPEB2, FYTTD1, AP2M1, C4orf46, SLAIN2, ZBTB38, NXPE3, FNIP1, OTUD4, RNF150, GDNF, TSC22D2, CCNG1, CPEB4, FBN2, MIER3, GRSF1, POLR3G, AP3B1, TGFBI, MFAP3L, PCNP, GOLPH3, RNF7, PRLR, PGRMC2, MRFAP1, RNF44, PURA

Column: 13577_2022_685_MOESM7_ESM.docx-5-BCL2L11
Caption: Supplementary file7 (DOCX 90 KB)
Genes (56): RHOA, FOXP1, AGFG1, ZBTB38, ADAMTS5, FYCO1, PIK3CB, SH3BP4, TBL1XR1, DYRK1A, AMOTL2, MKRN2, PIM3, DDX17, MYH9, NXPE3, COL18A1, UBXN7, SNRK, HSPA13, TMEM87B, CCNT2, SIRAL2, SIK1, PBRM1, CMTM6, RNF24, SLC5A3, VGLL4, TRIM71, CLDN14, ZBTB21, ERG, C21orf91, PCNP, ITGA6, DCBLD2, EOGT, MICALL1, PTPRG, OXSR1, EIF5A2, PDCD6IP, GAD1, KLHL18, BCL6, RASA2, RBMS3, RYBP, HM13, GTPBP1, RBFOX2, SLC33A1, WDR6, THOC5, CBX6

Column: 13577_2022_685_MOESM7_ESM.docx-5-PATL1
Caption: Supplementary file7 (DOCX 90 KB)
Genes (56): FOSL1, TSPAN4, TMEM138, KCNE3, PRCP, FZD4, CPSF7, PPP2R1B, PDE3B, SRPRA, EHD1, CTR9, METTL15, MTMR2, RASSF7, MMP1, SLC36A4, ZDHHC13, NAV2, LDHA, MRE11, FADS2, ADAMTS8, HSD17B12, TMEM109, MEN1, C11orf58, POGLUT3, BACE1, SMCO4, RTN3, CD44, CTSC, NXF1, RPS6KA4, STX5, TMEM86A, FAM168A, PGM2L1, LDLRAD3, PTPRJ, MDK, ETS1, AHNAK, MCAM, CCDC86, RDX, TEAD1, TRIM44, CDCA5, PNPLA2, SLC35F2, SHANK2, ZDHHC5, SNX19, ALG9

Column: 13577_2022_685_MOESM7_ESM.docx-6-PTPRG
Caption: Supplementary file7 (DOCX 90 KB)
Genes (56): SNX25, ANKH, PABPC4L, CNOT6L, FGF2, FBN2, EMB, GEMIN5, NUDT16, CXCL11, RAI14, ENC1, USP53, FNIP1, TRIM2, FXR1, FNDC3B, SLC35A5, PANK3, CPEB2, MFAP3L, EFNA5, PPP2CA, IL12A, TMEM33, REST, THAP6, APBB2, EVC, PRLR, NEK1, CCDC50, ELMOD2, LIN54, DCTN4, MCC, P4HA2, AP3B1, IL6ST, NXPE3, PDE4D, ELOVL7, PCNP, ALCAM, SLAIN2, GPX8, NSD2, RNF150, F2RL2, SGMS2, CCDC152, LIFR, PCDH10, SRD5A3, LARP1B, HPS3

Column: 13577_2022_685_MOESM7_ESM.docx-6-ADCY9
Caption: Supplementary file7 (DOCX 90 KB)
Genes (55): HEATR6, UBFD1, KRABD5, CDH11, MYH1, CBX1, ZCCHC14, RPL26, JUP, NTAN1, NCBP3, CYB5B, VAT1, GNA13, ZFHX3, GPATCH8, FTO, FAM117A, SSH2, ANKRD11, MED1, HEATR3, EEF2K, LCMT1, ULK2, CDH8, GDE1, PHAF1, HOXB13, RAB34, MYH4, FBRS, NFAT5, CDH1, MRTFB, SEPHS2, CMTR2, MYO1C, PMP22, GJC1, TNRC6A, NUTF2, SNTB2, SMG1, ITPRIPL2, HELZ, SMARCE1, NFATC3, SMARCD2, METTL9, KRABD2, SPAG9, MBTPS1, UBN1, DYNC1LI2

Column: 13577_2022_685_MOESM7_ESM.docx-6-SOS1
Caption: Supplementary file7 (DOCX 90 KB)
Genes (57): CCDC138, STEAP3, ZBTB21, GULP1, PIGT, KRCC1, RAB3GAP1, PANK2, HYCC2, C1D, DIS3L2, SLC66A3, ZCCHC3, PMS1, SOCS5, DPP4, EFEMP1, GAD1, TMEM230, BAZ2B, XRN2, CBX7, NANP, DGKD, CRIM1, SPECC1L, HM13, HECW2, TMEM87B, DDX17, MREG, FERMT1, CLDN14, GALNT3, RMND5A, ABI2, MYH9, ANKRD39, STK4, MIS18A, RGPD4, NAPB, RAPH1, COL18A1, DCTN1, BCL11A, R3HDM1, IKZF2, DYRK1A, SEPTIN10, FN1, TANC1, BCL2L11, LGALSL, RBFOX2, FBXO7, RNF24

Column: 13577_2022_685_MOESM7_ESM.docx-6-FAF2
Caption: Supplementary file7 (DOCX 90 KB)
Genes (56): TBPL1, UBE3C, OSBPL3, NRF1, QKI, MTHFD1L, DBNL, ZNRF2, TMEM248, PPARD, KIF13B, CEP85L, ARPC1A, SH3BGRL, ID4, TNFRSF21, BMPER, CCDC126, IGFBP3, FOXP2, CREB3L2, COL12A1, CNOT7, SLC20A2, EPHA7, KLHDC10, IGF2BP3, ILRUN, REEP4, TXNDC5, HIPK2, PRKAR2B, ATXN7L1, GIGYF1, ANKRD6, MTPN, ATXN1, FBXO16, HOXA11, EPHB4, PSD3, PTPRK, AGFG2, FOXF2, EN2, FOXO3, ZNF395, RUNDC3B, TRERF1, PPP2R5D, CREB5, PHTF2, GLCCI1, PDK4, BCLAF1, SRPK1

Column: 13577_2022_685_MOESM7_ESM.docx-6-RNF7
Caption: Supplementary file7 (DOCX 90 KB)
Genes (56): MACIR, LPP, FBN2, FRYL, ISL1, SGMS2, SERINC5, AP2M1, GRSF1, AFAP1, C4orf46, PABPC4L, VCAN, PIGG, REEP5, PURA, TRIM2, ANKH, GOLPH3, GDNF, ZCCHC10, TSC22D2, PRLR, MRFAP1, FXR1, P4HA2, MIER3, NLN, ZBED3, FYTTD1, SNX25, FNIP1, MAP3K1, CPEB2, LRBA, SREK1IP1, AP3B1, SLAIN2, MGAT1, HES1, CTNNA1, MYO10, CCNG1, MFAP3L, RNF150, IPO11, PCDH10, PJA2, ZBTB35, CCNI, TNFAIP8, TGFBI, PPAT, PDGFRB, PCDH7, POLR3G

Column: 13577_2022_685_MOESM7_ESM.docx-6-KDM2A
Caption: Supplementary file7 (DOCX 90 KB)
Genes (57): IPO8, CBL, TMEM45B, ALDH3B1, ARHGEF17, SENP1, SMARCC2, M6PR, ANKRD52, AMIGO2, CCND1, ATP5MG, YAP1, BKGD, SLC38A1, CEP57, APLP2, ATF7, FIGNL2, LPCAT3, ARHGEF12, KDM5A, ADCY6, SERPINH1, AMOTL1, STAT6, SPRYD3, JAM3, PKP2, ZBTB39, NEU3, UVRAG, B4GALNT1, SLC2A3, KRT80, EI24, KMT2D, DIXDC1, GXYLT1, PLBD1, NLRX1, TMTC1, AICDA, FMNL3, NEMP1, SINHCAF, TMEM25, KIF21A, VDR, ARF3, SIK2, MRPL48, ASB8, CUL5, ATM, ARCN1, YBX3

Column: 13577_2022_685_MOESM7_ESM.docx-7-JMY
Caption: Supplementary file7 (DOCX 90 KB)
Genes (56): VCAN, ZSCAN16, CCNG1, HMMR, MMS22L, SLC35B4, ZFYVE16, FAF2, NUS1, PDK4, HIP1, SASH1, PRDM1, CYSTM1, HOXA1, GALNT10, TGFBI, BCLAF1, TNFAIP8, FAM8A1, ARID1B, CPEB4, POT1, IGFBP3, TRERF1, ECHDC1, CNOT6, SAMTOR, MFAP3, TMEM209, L3MBTL3, MATCAP2, SERAC1, MARCKS, ZNRF2, POLR1F, SMURF1, BTN2A1, BMPER, HOXA11, TNS3, DELE1, NPM1, PHACTR2, ID4, RNF14, GOPC, ADGRG6, CTNNA1, ANKRD6, CEP85L, PPIP5K2, LMBR1, SLC36A1, CCDC71L, FER

Column: 13577_2022_685_MOESM7_ESM.docx-7-AATK
Caption: Supplementary file7 (DOCX 90 KB)
Genes (57): BCAT2, GREB1L, LSM14A, SYT4, RAB8A, GOSR1, TMEM200C, CHAF1A, POU2F2, ZNF530, MAP3K3, ARK2N, DHX8, RALBP1, TAF4B, MYOCD, PRKACA, KIF1C, HS3ST3B1, ONECUT3, CHMP1B, ZNF850, ZNF557, RELCH, COLEC12, RAB40B, PRMT1, TANC2, DNMT1, DYRK1B, MAPK4, CBX2, NFIC, DSG2, ONECUT2, MAP2K7, KPNB1, RNF213, CEP192, PAK4, ROCK1, ANKRD12, PITPNC1, NF1, YPEL2, ITGB4, DHX40, MIMS1, ARHGAP28, ZNF264, WIZ, KCNJ2, ZNF236, CC2D1A, UBE2Z, NMT1, KANK2
